Paper: PMC8684406
Source: Rummagene, which extracts columns of genes from supplementary tables. Genes are given as human symbols even where the study used another organism, and not in the table's order.

Column: ijgm-14-9747.nxml--Gene
Caption: (Figure 4E and F). And the details of these hub genes are shown in **Table 2**  Hub Genes Identified Through Three Topological Analysis MethodsNDUFA9ATP5G1UQCR10ATP5EATP5F1ATP5HNDUFA8SDHDUQCRQPMPCBNDUFB6ATP5LNDUFB9PDHBUQCRB
Genes (15): UQCR10, ATP5PB, ATP5F1E, SDHD, ATP5MC1, ATP5MG, PMPCB, PDHB, UQCRB, UQCRQ, NDUFB9, NDUFA8, ATP5PD, NDUFB6, NDUFA9
